Paper: PMC5325372
Source: Rummagene, which extracts columns of genes from supplementary tables. Genes are given as human symbols even where the study used another organism, and not in the table's order.

Column: oncotarget-07-63388-s004.docx-0-Unnamed_0
Caption: and cancer cells. Comparing them, we identified 572 transcripts bound in both cell lines (**Supplementary Table S3**)
Genes (557): ARCN1 GNAZ RNF182 CCNI CDK2AP1 VHL SPC24 USF1 GLE1 MBNL2 EIF5A PSMD10 CTBP1 ARPC4 RIT1 BCL2L2-PABPN1 PRKAG2 OSTF1 VMA21 SNRNP40 STRN3 MDM2 P4HA1 SDAD1 TMEM41B IMPA1 PCBP1 TIFA OSBPL8 SRPK1 DPYSL2 TAF12 LBH MITF ANKRD1 ARL6IP1 DCBLD2 PLD6 LDAF1 C1orf174 CPEB2 TMEM33 TMEM248 CBR4 SLC16A1 BAG4 MARK2 MTPAP DR1 MBNL1 CBFB RAB2B HSH2D ZNF808 ZNF747 MEIS1 CDCA4 EGLN1 ATF2 SNRNP27 CSTF2T NUP62CL CDH2 KRAS ACVR2A ZFX NT5DC3 EHD2 PLCB3 RBMS3 RELL1 ERH ATG16L1 SKA2 TMED4 PLOD2 PTK7 PPP6R3 KCNJ2 SIKE1 TFAP2C CTNNB1 PPP1R3B BORCS5 SPCS3 ATXN3 CCDC126 PRKAR2B SLC2A3 CSTF3 GDPGP1 MSI2 TFPI PGGT1B SUDS3 WDR36 PTP4A1 SRSF6 HAUS2 RRP15 TSGA10 DLG3 ACTB RNFT2 SNX18 PEDS1 GATAD2B UBE2E2 IFI6 STX6 NEIL2 OSTM1 LIN7C ANGEL2 UBE2D3 IFT54 C5orf22 EBF1 PPP3R1 CCDC117 SKA1 KLF3 OBI1 CDKAL1 RNF2 SFPQ ATP13A3 ZNF611 CD44 SLC25A24 DDX6 KLF11 CDV3 TMOD3 LDLRAD3 DHRS3 FMR1 PDCL CRADD HSPA1B STARD7 CDC42 CIRBP TNFRSF1A TWIST1 SEC22B SERTAD3 TRPC1 SRGAP2C ACBD7 CPEB3 NADK2 HMG20A RHOB LYSMD1 ZNF587B C2orf68 CADM1 QKI ZBTB3 NECAB1 RO60 CCNY PDCD4 CD9 MB21D2 ARK2N C6orf62 ZNF121 TP53INP1 EPS15 MARVELD2 DUSP10 ZNF362 CELF1 ZEB2 RC3H1 TMEM64 RETREG3 GATAD2A PDGFA UPK3BL1 TRPS1 MMGT1 GREB1 HNRNPH1 NHLRC2 ETV6 GMEB1 EVA1A ARRDC3 CNEP1R1 PITPNB MEAF6 POLR2M ALYREF FCF1 NUDT19 RAB33B TOB1 FAM76B CAPZA1 ZDHHC2 XTBD1 ZNF22 FUT8 NHLRC3 RAB12 STARD3NL LGALSL RAB8B DTD2 TMEM167A THAP10 FAM221A NSMCE3 CLDN11 FUT2 TMEM9B PTBP2 MPV17L DNAJA2 XXYLT1 SLC50A1 STOML2 LCOR ASIC2 NONO DUSP19 PMAIP1 SLC35F6 CRKL HECA PARD6B TMTC3 AFMID DCAF16 NEK7 DYRK1A ZMPSTE24 RWDD2B TCEAL8 ZHX2 SEMA4D CMC4 SOX4 FAM76A DIPK2A OGFRL1 GSTCD FBXO36 TSC22D2 SS18 AMMECR1L RND3 STYX TFAP4 TGFBR1 NSUN6 SEC23A JAK3 ANP32E YAP1 ALKBH5 TGFB3 MOB1B DCUN1D1 SRPRB PTBP3 SLC30A7 SRRM1 ZNF280C MOB1A LARP1 DAAM1 SOX9 CMPK1 ZNF625 PTMA DNMT3A CENPH RNF144B INO80C UHMK1 GCA MAL2 TRA2A KATNAL1 ATP1B1 PTPRS GLTP ZNF273 ZNF652 SLC38A2 TMEM106B MT1X MALL PCNP CDC42SE2 SLC16A7 RNF168 HOOK3 NKX3-1 UBE2N CANX RABL2B SUMO1 LSM14A CDC37L1 GTF2A1 DNAJB9 C18orf54 EXOSC6 C3orf52 AEBP2 TGIF1 PRIM2 ELAVL1 EIF2S3 FLRT2 BTF3L4 ZNF568 CDON TPM3 GRPEL2 ARL15 CASP8 SAR1B TAF13 NUDT4B SAR1A SDC4 ARPP19 FBXO46 RPP14 ALG10B TGIF2 EIF5A2 KRABD2 PACRGL PHKG1 PPP3CA MTFMT CYP4V2 CRIPT KMT5A HDGFL3 HEXIM1 SUMO2 MZT1 IGFBPL1 CPNE8 MPLKIP AP1S2 PPP6C UFM1 EIF1AX S1PR2 CNP LCLAT1 SPIN1 PRELID3B TES EBP VGLL3 GINS1 MORN4 TBP XPR1 SEH1L KLF9 EIF4G2 CSNK1A1 YWHAE REEP3 ZNF28 EFNA5 ACBD3 C5orf15 UGCG CXXC4 SLC25A42 POLR2J3 RBBP4 SKIL MXD1 BROX RBPJ RLIM TCF4 TMEM97 CMTM6 CCNJ TPM1 IER3IP1 PDIA4 GPBP1L1 UBE2W SPRED1 PITHD1 SLC35D4 SET UGDH PDE12 ZBTB18 GNA11 AMFR WTAP RAB21 PAN3 TOMM22 GALNT4 TM6SF1 GABPB1 PIAS2 TMCO1 PABPN1 PRRG1 SUMF2 KPNA4 TCP11L2 FXN SLC30A9 RIN2 MKS1 PTP4A2 TRAPPC6B KCTD6 EIF4E3 RIMKLB FKBP5 SLC18A2 BICC1 RSPRY1 OTUD1 SGMS2 IRF2 PCBP2 RUNX2 TM9SF3 CDC42SE1 YWHAG TJAP1 FBXO48 ZC2HC1A COQ7 RBM15 CPEB1 NAPG TMED2 PELI1 PRELID2 MEX3D GLIPR2 RAP2B CEPT1 SMNDC1 SMS FOXN3 ARF6 DCAKD GPR160 IKZF5 GSR PPP1R2 SOCS3 RAP2A NUTF2 TRAPPC2 CNOT9 SYNC DFFB CAPZA2 SMU1 PMP22 MAK16 INO80D CYB5B THOC6 PTCHD4 CTTN NFIA RSRC1 SENP5 PAPOLG OSR1 SLC39A11 ARHGEF11 PDZD8 MOSMO DCUN1D3 FOXP1 ORC2 CNN3 ATP6V1A LYRM9 NET1 PDP1 PPP1CB SRSF9 SLC25A32 ZNF770 HNRNPL PDE4D STX7 CD70 CHMP1B IFIT5 TOR1AIP2 CHIC2 SNRPF MTA2 BBS10 EDIL3 RNF149 TMEM65 STK24 CA13 RARA RMND5A NABP1 RAP2C TLK1 ISCA1 MTMR4 ZNF280B PELI2 EIF2AK2 TRMT10A EIF4E TCF7L2 CLDND1 FAM204A SLC30A4 LSM12 YIPF6 POLR2D MORF4L1 TMED7 VSIG10 TBL1XR1 PNPO YWHAZ RAB8A RALGPS2 SERPINB9 TMEM263 HMGN2 RCAN3 UHRF1 MARCKS KPNB1 CNOT7 PAFAH1B2 FTO BCL10 EDA2R

Column: oncotarget-07-63388-s007.docx-0-Unnamed_0
Caption: RNAs were specifically bound by HuR only in tumorigenic cell lines (Figure 6, Panel C)(**Supplementary Table S6**)
Genes (111): FGF5 DENND6A TMX1 PCMTD1 DCUN1D4 CADPS2 LBR GFPT1 GRIPAP1 FNIP1 ING1 EZR MAP3K1 CDS2 EIF2S1 ZNF805 FAM111A TTC33 HNRNPU DTX3L DNAJB4 KIF3A GLS NAA15 EXPH5 INHBA HSD17B11 PKN2 FOXN2 AFF1 MYEF2 CPEB4 ZMAT3 VCPIP1 ARAP2 CUL5 ZBTB10 B4GALT6 THBS1 G3BP1 SLC41A2 AFG2A PHACTR2 KLHL11 ZKSCAN3 THUMPD1 SUPV3L1 DDX17 MTX3 SLC35F2 IRGQ THRAP3 NFIB UBA6 PRKAR1A ZNF460 JRKL HLTF ZBTB41 SOCS4 GTPBP10 PRKCI PPP1R12A TNRC6B SRBD1 CEP41 SLC9A7 C2CD2 AXL ADAM10 SLC30A6 HDAC2 GAN FAM169A RDX ZNF562 EDEM3 EREG RYK PHF6 G3BP2 YOD1 TRPM7 RDH10 ZBTB1 PRPS2 TSPYL1 IL6ST BCL11A SP3 REST SPIN4 ITGB1 CRLF3 DYNC1LI2 TULP4 RAB11FIP2 FAM199X SATB2 SAYSD1 TMX3 VPS4B TM4SF1 CTDSPL2 TMEM209 UTP15 TMA16 PUS7L GAPVD1 IDH1 PPP1R15B

Column: oncotarget-07-63388-s002.docx-0-gene
Caption: reads, results showed that 807 genes were differentially expressed after HuR silencing in Nthy-ory-3.1 (**Supplementary Table S1**)
Genes (499): EPHA5 VTN FBXO32 OBSL1 HTR7 KCTD19 NCOA7 GCHFR PTX3 SLC29A4 IL32 DOCK4 ROBO4 SLC29A2 H4C12 PI3 SERPINB7 NOXA1 PTCD1 ADAM12 TJP3 LMO2 STON1 SCARA3 CCN5 PLA2G4B FOSL1 TMEM200A NCEH1 CTSS BCAM FAM171A2 TSPAN18 MMP1 PHOSPHO2-KLHL23 NPPB CD274 TNFRSF9 MFSD2A ITGA2 TMEM158 SLC43A3 PLXNA2 SSC4D CDCP1 H4C11 EBI3 BMP4 ACKR1 IRAK2 BLK RTL3 CXCL11 NCF2 FAM167A WBP1 TRIM22 SERPINB8 PPL DUSP10 CORO2B FOXO6 ALPP TMC3 SULT2B1 RGS4 AMIGO2 STC1 SLC44A5 NKAIN4 COXFA4L3 MTCL3 GPRIN2 ASB2 SRGN DRC12 MTUS1 SYT17 DAPP1 BAIAP2L2 IL11 C6orf58 SCG5 KYNU NEURL3 CXCR4 CCR7 IL4I1 SCD CASP4 CRYBG2 BLID SUSD2 TNC CXCL1 CGN GAL MPZ WNT9A NMU FDCSP FRY HMGA2 TNFRSF11B SOHLH2 DNASE1L2 PALM CCL4 NFKBIZ ACTN2 TGM1 MTHFS VSIR SLC16A9 CD68 PKP2 ADAMTS14 PDZK1 BPIFA2 CSF2 SYT12 IL11RA SLCO4A1 ITGA2B IFNL3 CSF1 ICAM5 HLA-DQA1 GASK1B CD34 VSTM1 SLC16A2 CHST11 FGF18 SMIM1 GBP5 PAQR9 KRT17 LOX C1R CASS4 SAA1 IFNL1 BAALC FAT3 TRIM55 TSPAN12 SORL1 ANKRD2 EPS8L2 CR1L CNIH3 SNX15 LMOD1 CTSE NLRP10 SLC38A4 SAA4 GRAMD2A NOTCH3 FOXQ1 STEAP1 TNFSF10 PIP5KL1 LGI2 CD38 CCL17 IDO1 CCDC88B SMIM22 SSX1 SHF C1QL1 MORN3 IL1RAPL1 SCART1 MRGPRX3 ASIC3 CCL20 KCNJ15 CDH13 LLGL2 PINLYP CNN1 MME NLRP3 DDO MTSS1 NAMPT CCL3 FOLR1 CRACR2B FCER1G DENND2A SEMA3C CCHCR1 MYT1 RUBCNL ADTRP SGK1 NTM HOXC5 MCTP1 BRICD5 H3C10 TRIB1 GLP2R CIDEA EPPK1 NRP2 IL7 QSOX1 SPOCK1 CDC42BPG CYP1B1 TGFA RASSF10 HSPA6 GPC1 SP140 BIRC3 ANKRD1 SPRY4 AIM2 GPR17 KCNH7 UPB1 ACSL5 PC IFIT2 CEACAM1 PLAU C1QTNF1 MPP4 TGM2 ST8SIA6 SAP25 APOE GLI1 TTC9 SNAI3 CXCL2 LCP1 RHBDL1 SAA2 NOTUM PSAT1 GREM1 TNFAIP6 MMP3 PTPRQ ZNF385B VEGFC SCN3A SERPINE2 HCK PLAT CTSW ADAMTS15 INHBA SERPINE1 STARD8 MLXIPL FGFR2 COL13A1 DUSP5 SPOCK2 NR5A2 TNFRSF8 SRPK3 PSG2 MOK CCL26 SLC40A1 HMOX1 SLC28A3 ADGRE1 LIME1 FOXS1 SERPINB2 HBEGF C11orf91 PDZK1IP1 TNFSF13B GNGT2 GPR162 C6orf141 CD82 KBTBD8 CSF3 AMOT CYP27B1 ACADS NAV3 IL1A LCE1C TRIM74 TREX2 G0S2 TNNC1 ANPEP SIGLEC15 SCN9A PTGIR ARHGAP28 ARVCF FADS2 HS3ST3B1 EDIL3 C1S MYEOV CD22 CCL27 CFAP45 KRTAP2-3 MAP1LC3C TGFB2 KRT34 IL15RA CIMAP1B PRODH CH25H RARRES2 CYP4F2 ADRB2 PHLDA1 SUSD4 TTLL6 DNER NPNT TFPI2 CXCL8 COL26A1 GBP4 CFI PLAUR FHDC1 DNM3 TNFAIP3 TMEM154 MSX1 SERPINA1 KRT4 EMID1 TMC6 NT5E RNF175 SSTR2 ALPG ESM1 SYNPO CGB7 ACVRL1 TNNT3 CASP1 PRDM8 MMP9 SNAP25 BCL2A1 KCNIP1 TNFRSF1B H4C16 PTPN22 TNNT2 ERG RASA4 LAMC2 LURAP1L MARCHF4 TPPP3 SLIT2 ARL14EPL GNG7 TIMP3 CPNE5 C3AR1 CD200 SOX9 CCL5 TAC3 NDUFB7 ANTXR2 LRRC8C RTP4 SPINK2 CCDC146 IGFBP5 CRB2 ITGB4 CXCL10 IFNB1 ADAM8 THBD CLDN16 LMO1 KRT81 RASAL1 EFHD1 STMND1 ATP6V1B1 IL7R NIPAL4 KCNK15 VNN1 URGCP-MRPS24 SLC6A15 SOD2 TMEM171 IL1R1 PTGER2 ACOX2 H4C6 VAX2 DHDH TBX15 ADGRL4 KCNK3 PRKCH IL24 NFE2 OR5H14 PZP SPOCD1 ANGPTL4 CCL2 UCN NEURL1 AK5 NDUFC2-KCTD14 CFH IFNL2 VCAM1 GIPR CACFD1 PCSK1N H4C1 CD163L1 LCE1B INAFM1 LZTS3 CHST2 PCOLCE INHA TMEM156 DUSP6 TNFRSF21 ADAMTSL4 C3 CLDN1 PTGER4 ARRB2 MGARP SULT1E1 CADM4 EDN2 LCN15 ENTPD8 SCNN1A MYL3 TM4SF1 ARHGAP33 SEMA3E CCDC169-SOHLH2 SERPINB10 PPP4R4 KHDC1L INSYN2B PDCD1LG2 CACNG4 XDH CDH1 LIMS2 SAMD11 MYO7A IL1B PRSS27 NFKBIA EVI2B CYP2J2 LPAR3 CD44 TRIM36 FCMR TRAF1 DLL4 LSP1 GIMAP2 ANO2 VGF LIPG TCEA2 BMPER ABCA4 BATF2 FST DOK7 IL6 FABP6 CXCL3

Column: oncotarget-07-63388-s006.docx-0-Gene
Caption: bound only in Nthy-ori-3.1 cells (Supplementary Table S4) and 380 RNAs in BCPAP cells (**Supplementary Table S5**)
Genes (358): AFG2A SHISA2 ZNF221 TMTC4 SEPTIN7 PPM1K THUMPD1 ALG10 IDH1 NTM GFPT1 FAM161A TMA16 THBS1 EREG SYDE2 EDEM3 HAS2 ESM1 NAA15 NOL9 MANEA ZNF311 ALDH1A3 PIM2 SMAD4 WNT5A TCIM CHSY1 ZNF486 LTO1 TSSK6 MBOAT1 SOX5 CADPS2 TSNAX UBL3 MEF2C RAB3D TRHDE FEZ1 FRG2 ING1 PCDHB14 ZNF624 GAPVD1 GAN ZNF460 SAMD12 FOXN2 RIMOC1 CLCC1 CDKN2B MYEF2 BBX TMX1 FAM169A IGFBP5 ZC3HAV1 TASOR LEF1 KLHL15 DNAJC16 TRIM59 B4GALT6 TMEM170B ZNF814 SAYSD1 RDH10 HACD2 NOG POU5F1 PPAT TENT5C SSR1 PFN4 SRSF1 SUPV3L1 RBM12B CDH6 GOLIM4 RDX UBA6 CILK1 RRS1 HOGA1 TSPYL1 PAIP2B RAMAC TJP1 CYP51A1 EVI5 YES1 TRPM7 DPY19L2 ESCO2 PCMTD1 TTC33 ZNF783 MAP1LC3B2 TMEM209 LIMCH1 ZBTB25 EEF2K RUFY2 FNIP1 CHP1 NRN1 ZSCAN12 ARSK BMPR1B SH3BGRL2 PPP1R14C AXL TLR3 TNRC6B FAM199X NPFFR2 HLTF CEP57L1 SH3BP2 ANKRD30BL DMRTA1 KLHL11 COQ10B VCPIP1 JRKL PER2 POMK RNF169 AFF1 DNAJB4 SYT14 PPP1R12A TM4SF1 TOPORS FBXO32 ARL4A ERI2 TXNDC16 KIF3A KLHL24 SRBD1 HDAC2 DSC2 ZFAND1 QNG1 SOCS4 FUBP1 ACER3 FGF5 PM20D2 CUL5 KRCC1 ZBTB41 MIER1 DCUN1D4 C2orf69 CASD1 CCDC122 MAF ZNF626 RYK GOLPH3L SBNO1 EEIG2 PKN2 THAP1 THAP5 TBX20 RAB5A DDX17 SFR1 MSR1 MYBL1 BCL11A CHD2 GHRL ZNF264 C1orf115 PPP1R15B APPBP2 BAG5 MPZL2 CFAP418 ZKSCAN3 SLC41A2 SLC25A51 HDIP1 CPEB4 FAM171B FUT1 GRIPAP1 EXPH5 MRPL42 PUS7L SATB2 PSIP1 HBS1L CDS2 WASL ERO1A STK17B UBN2 ZNF764 HSD17B11 CEP41 PPFIBP1 SLC16A6 CAAP1 SLC39A10 SCAI ZBTB1 OCLN RORA RAB27B FAM111A SEPTIN14 GNAT2 ZNF490 APOL2 MAP3K1 PHACTR2 GTPBP10 TMX3 TMEM144 GCNT4 UTP15 ZMAT3 TAPBP JMY SNTB2 GPRASP3 MKX B3GNT7 REPS2 EZR SLC6A15 IRGQ KCNAB1 PRKAA2 EEF1AKMT2 ZNF165 SPIN4 MSMO1 YOD1 VPS4B ZNF562 ADAM10 BNIP3L SDE2 ZC3H6 TGFB2 AK4 DERL2 TULP4 INHBA CHRAC1 DENND6A ARAP2 ZNF805 NAA30 STK38L MDM4 ITGB8 BPNT2 TMEM123 CCDC43 SYT15 MTR GLS RASGEF1B DTX3L THRAP3 C2CD2 KLHL28 NFIB CRLF3 ZCCHC7 ITGB1 BTC SUZ12 FLI1 ATP6V0D2 ST8SIA4 PLSCR4 PPM1L REST PRKCI C16orf54 RAB11FIP2 PIGX SNX27 TTI2 PRKAR1A ZNF543 RICTOR SNX10 PRPS2 CIPC GP6 SLC30A6 IPMK TNFAIP8 LBR MRAP2 KRABD4 LNPK ATF7IP2 HNRNPU EIF2S1 EPM2AIP1 HCST MAN1A1 ZNF772 CEP44 TXNRD1 BTBD9 SSR3 SLC9A7 HOXA3 SMC5 ZNF726 HYKK G3BP2 UTP11 IL6ST SP3 CRPPA G3BP1 CFAP97 PCBD2 ITPRIPL2 GLCE MTX3 CTDSPL2 LIN54 GK FRRS1 ERBIN UPF2 SLX4IP PHF6 TMEM168 DYNC1LI2 WDR43 GOLM2 CDC73 MTCL2 TMEM38B SLC12A2 PTEN SLITRK1 GOPC ZBTB10 CCL28 MIMS1 SLC35F2

Column: oncotarget-07-63388-s005.docx-0-Gene
Caption: lines (Supplementary Table S3), while 274 RNAs were specifically bound only in Nthy-ori-3.1 cells (**Supplementary Table S4**)
Genes (235): RAB6A LAPTM4A MED28 KCNIP4 RAB14 H4C8 NFIC PSME3IP1 FJX1 NOCT AP3S1 HIBADH AMD1 PFN2 AKIRIN2 SCD5 RAB19 PXDC1 KCNMB4 LPAR3 RBMS2 MGST3 COX7A2L MAP1LC3C PADI2 LYRM1 NACC1 DPH6 MID1IP1 CCL2 PRR16 DAZAP2 NFYC IER2 FKBP1A CSNK1E COTL1 EIF5AL1 CCDC6 COXFA4L3 PFN1 RAB39A FRS3 KLK7 ELOVL4 TNFRSF13C RABL2A B4GALT1 PRMT6 KAZN ZBTB34 PIP4K2A RANBP1 GJC1 RASL11A FAM241A GXYLT2 JDP2 ZNF703 B3GLCT ZNF284 MISO1 PBX2 TRIM8 LSM1 KDELR2 NFIX SPATA2 LHFPL6 XYLT2 TMEM59 TNFRSF9 SLC52A1 ELOVL7 ARPC1A AGTR1 KCNK1 LPCAT4 ZNF578 CNOT6 STX1B PPIC LAT2 TLCD2 ZC3HAV1L SMAD6 RCC2 TLE5 BRD4 BASP1 HLF SPRY2 GEMIN2 PPP4C MSI1 NOL4L ARHGEF25 STEAP4 COX16 CSK GCH1 SERF1B VMAC SHOX2 PHACTR4 PRKACA ZCCHC3 R3HDM2 DMD AKIP1 EFNA2 GABARAPL2 TMEM178A JUND TWSG1 CSNK1G3 SH3KBP1 CHTOP RPIA RASSF3 PHLDA1 ABHD17C TMEM169 TNPO2 STX11 NEBL SRSF8 MAT2B PRRG4 ADAM19 ZNF76 HEATR3 PTP4A3 TVP23B RBM47 PLAC8 NUAK2 SIAH1 ZSWIM6 APOBEC3C OLR1 CITED2 CAMK2N1 DOLPP1 DLC1 TLNRD1 ZNF738 CGAS SLC35F1 MIDN TMT1A CYP1A2 BRD3 NECTIN4 GNG4 UBTD2 UBE2C BIRC5 APOBEC3D CEBPB PAX6 MTFR2 GRK2 ULBP1 OSR2 NRSN1 XIAP RAB7A ITM2A ZNF468 MASP2 GSDMC CEBPG SNX3 KBTBD12 CHRNA7 YBX2 NAV1 ENO2 SEPTIN11 UBE2M IKZF2 PLEKHF2 PGAM5 LSR WNT3 SLC7A8 YIPF2 SKIDA1 SMAD9 CXCL2 ZFHX3 C4orf46 PDE7B KCNQ2 MYC USP2 GOLPH3 PTDSS1 ING3 TMSB4X TINAGL1 CXADR CAMTA1 TP53 CARNMT1 MICB WIPF3 GSG1 CAMKMT SLC35E2B NCOA5 ULBP3 SULT1E1 NPPB YPEL5 MAX TFDP1 CDKL1 GMCL2 POU2AF1 FLYWCH2 RUNX1 TBX3 MGARP RYBP ANP32D SLC8A1 RNF122 REXO1 YBX3 CDR2L MAP2K3 TEAD2 SLC48A1

Column: oncotarget-07-63388.nxml--Gene
Caption: in all of them. Comparing these 442 RNAs to those bound by HuR in Nthy-ori-**3**  Tumor specific HuR bound RNAs involved in tumorigenic processesTM4SF1ZKSCAN3EREGMAP3K1PKN2AXLFGF5THBS1EZRCPEB4ITGB1SUPV3L1RYK
Genes (13): ITGB1 TM4SF1 THBS1 AXL RYK PKN2 MAP3K1 CPEB4 ZKSCAN3 SUPV3L1 EZR FGF5 EREG
